Paper: PMC4501524
Gene lists read by software from the paper's tables and supplementary files (Rummagene). Names were converted to human gene symbols, whatever the organism studied; row order is not kept.

Column: main.nxml--Unnamed_4
Caption: level was 53.6 mg/ml. The serum CEA level was also increased at 94.5 ng/ml (**Table 1**)  Laboratory findings on admissionCRPESRCEAKL-6IgAIgMIgGC3C4
Genes (5): CRP C4A MUC1 ESR1 C3
